Paper: PMC10960023
Source: Rummagene, which extracts columns of genes from supplementary tables. Genes are given as human symbols even where the study used another organism, and not in the table's order.

Column: 41467_2024_46454_MOESM1_ESM.pdf-4-Target
Genes (7): GAPDH TUBA1C TUBB4B TUBB3 TUBA1B TUBB TUBA1A

Column: 41467_2024_46454_MOESM6_ESM.xlsx-Figure_1d-Unnamed_2
Genes (99): TUBE1 SMC6 HYLS1 ORC3 CENPO PPP1R35 WRAP73 TUBD1 CPAP TFB1M ATR NR2C2AP GLMN TBC1D31 ACTR6 TMA16 ANKRD49 DNAJC2 WDR55 NGDN CEP120 CEP57 GTF2H3 ALG8 ELP2 CEP152 HAUS2 AASDHPPT TRMT10A HSF2 RTCB RPF2 SHLD2 POLR1G CEP44 DKC1 CARNMT1 CEP295 STT3A CEP63 MAK16 PIK3C3 TUFM ASH2L UTP6 PGGT1B ORC5 ZNHIT3 RARS1 CEP350 C18orf21 TRMT6 GGPS1 CCDC77 CEP135 RAD50 PPAN CENPU DCPS PUS3 RRP1 WDR12 TPRKB METTL14 C2CD3 ALG6 MCPH1 AIFM1 ATXN10 SASS6 RTTN GET1 SAFB CENPQ MRPS33 RTRAF MRE11 POC1A LIG4 RPS6KB2 ZW10 POLR1B RMI1 ZWINT TIMM9 TEDC1 TAF2 PINX1 CIP2A DDX1 ADAT3 ZWILCH UTP14A METAP1 SPICE1 TRMT61A NELFCD VEZT CCP110
